Gene lists read by software from the paper's tables and supplementary files (Rummagene). Names were converted to human gene symbols, whatever the organism studied; row order is not kept.

Genes (9): ARHGEF37 CALCB CD247 CLMB ELL MOB2 PARD3 TBX1 TRIM67
Column: BLOOD_BLD-2023-020973-mmc1.xlsx-Sheet1_2-Closest_element

Paper: PMC11196866
